Source: Rummagene, which extracts columns of genes from supplementary tables. Genes are given as human symbols even where the study used another organism, and not in the table's order.

Genes (41): ACACA, ACP5, AKT1, AKT2, AKT3, BCL2, BTK, CHUK, CLCN5, DSE, EVL, FOS, IKBKB, IKBKG, INTU, LCOR, LYN, MYC, NHSL1, NUTM1, PAG1, PALM2AKAP2, PIK3CA, PIK3CB, PIK3CD, PIK3CG, PIK3R1, PIK3R2, PIK3R3, PIK3R5, PIK3R6, PLCG2, PRKAR2A, PRKCA, PRKCB, RALGAPB, SC5D, STON2, SYK, ZMAT3, ZNF106
Column: fvets-12-1577028.nxml-Table_1-Gene

Genes (222): ABR, ACIN1, ACTN4, ADAM19, ADCY3, ADCY7, ADNP, ADNP2, AFF3, AHCTF1, AKAP13, AMMECR1, ANKFY1, ANKRD17, AREL1, ARFGEF2, ARHGEF6, ARRB1, ARSB, ASB7, ATXN7L3, BCR, BICD2, BPTF, BRAF, BRPF3, BRWD1, BTBD7, CAMSAP2, CASC3, CBLL1, CDC14A, CDC73, CDK12, CIPC, CNTRL, COG3, COPA, CREB3L4, CUL4A, DCAF8, DENND5B, DHX57, DIDO1, DOCK8, EIF4G2, ELF4, EOGT, ERLIN1, ERMARD, ESRP1, EVA1B, FAM120A, FARP2, FBXL18, FBXO42, FBXO46, FGF11, FKBP5, FOXRED2, FRY, GALNT10, GATA4, GATAD2A, GATB, GLYR1, GMEB1, GNA12, GOLGA1, GRK1, GRTP1, HCFC1, HELZ, HIF1AN, HIGD1B, HNRNPUL1, HPSE, HTT, IKBKG, IKZF3, IL4R, INO80, INPP1, INPP5D, IP6K1, IQGAP1, IRGC, ITGA4, ITGAL, ITSN2, JPT2, KDM2A, KIF1B, KIF9, LATS1, LMTK2, LNX2, LPGAT1, LRRC8D, LRRFIP1, LRRK1, MAN2A1, MAP3K5, MBNL1, MED14, MED23, MLLT1, MYCBP2, MYO9B, NCOA7, NEBL, NFX1, NRF1, NUP210, NUP214, OSBPL11, OTUD4, PCNT, PDCD6IP, PDE4D, PFKFB2, PHF2, PI4KA, PIK3R1, PITPNC1, PITPNM2, PLCG2, PLXNA1, POGLUT1, POLDIP3, PPFIA1, PPIP5K1, PPP2R1B, PRDM11, PRDM4, PRKAB2, PRKD3, PROSER1, PRRC2C, PTK2B, PTPN1, PTPRJ, PUM1, RALGPS1, RASAL2, RELCH, RFX2, RNF111, RNF20, RNF4, RNF40, RPTOR, SASH1, SCAF4, SEC31A, SEMA6A, SETBP1, SETD1B, SETD2, SIPA1L1, SLC29A3, SLC4A4, SLC7A6, SLX4IP, SNAP29, SRSF1, SRSF6, STAT6, STKLD1, SUPT6H, SYNPO2, TAF4, TANGO6, TARDBP, TASOR2, TBC1D13, TBC1D5, TBC1D8, TGFBRAP1, THADA, THG1L, THRAP3, TLK2, TM9SF4, TMEM164, TNRC6A, TRAM2, TRAPPC10, TRIM44, TRIM56, TSTD2, TXLNA, TXNRD1, UBP1, UPF1, USP30, USP4, USP54, USP7, UTP20, VAV3, WASHC5, WASL, WDR33, WIPF1, XPNPEP3, YLPM1, ZC3H4, ZFAT, ZMYM1, ZMYND11, ZNF142, ZNF148, ZNF202, ZNF234, ZNF280D, ZNF316, ZNF407, ZNF420, ZNF507, ZNF800, ZSCAN12
Column: Table_4.xlsx-1_-_darkgreen-Gene_Symbol

Genes (2191): A2ML1, A4GALT, AAGAB, AARS2, AASDHPPT, ABCA12, ABCA3, ABCA5, ABCD3, ABHD11, ABHD18, ABI2, ABTB3, ACADM, ACADSB, ACAT2, ACBD5, ACER3, ACLY, ACO1, ACO2, ACOT6, ACSF2, ACSL1, ACSL4, ACTA1, ACTL6A, ACTR10, ACTR6, ACTR8, ACYP1, ADAM10, ADAMTS2, ADAMTS4, ADAMTS6, ADD3, ADIPOR2, ADK, ADPRM, ADRA2A, AFG2B, AFG3L2, AGFG1, AGGF1, AGL, AGPAT5, AHCY, AHCYL1, AHR, AHRR, AIFM1, AIPL1, AJUBA, AK2, AKAP12, AKAP5, AKIRIN1, AKR1B1, ALCAM, ALDH18A1, ALDH5A1, ALDH6A1, ALDH7A1, ALG5, ALG6, ALKBH5, AMD1, AMDHD1, ANAPC1, ANAPC10, ANAPC4, ANAPC7, ANKMY2, ANKRA2, ANKRD27, ANKRD29, ANKRD40, ANKRD9, ANLN, ANO6, ANXA5, AP1AR, AP1S1, AP1S2, AP2B1, AP3M1, AP3S1, APEX2, APH1B, API5, APIP, APLF, APLP2, APMAP, APOOL, APPL1, ARHGAP10, ARHGAP12, ARHGAP26, ARHGAP39, ARHGAP5, ARIH2, ARL1, ARL13B, ARL2BP, ARL3, ARL4C, ARL6, ARL6IP6, ARL8B, ARMC1, ARMC10, ARSK, ASAH1, ASB11, ASB3, ASCC1, ASCC2, ASPH, ASPM, ASRGL1, ATAD2, ATAD5, ATF1, ATG10, ATG12, ATG3, ATG4A, ATG4C, ATIC, ATL2, ATL3, ATMIN, ATP13A3, ATP1A1, ATP1B3, ATP2A2, ATP2C2, ATP5F1A, ATP5F1C, ATP5F1D, ATP8A1, ATP8B1, ATPAF1, ATPSCKMT, ATR, ATRIP, ATXN10, AUNIP, AURKA, B3GALT1, BAG2, BAG4, BAIAP2L1, BAP1, BARD1, BASP1, BATF3, BAZ1A, BBS12, BBS7, BCKDHB, BCKDK, BCL11A, BCL2, BCL6, BCL7A, BCS1L, BEND4, BICD1, BICDL1, BID, BIRC2, BIRC3, BLK, BLM, BLMH, BLOC1S2, BLOC1S5, BLVRA, BLZF1, BMP2K, BNIP2, BORA, BPNT1, BPNT2, BRCA1, BRCA2, BRD7, BRIP1, BRMS1L, BRWD3, BST1, BTBD1, BTBD10, BTBD3, BTRC, BUB1, BUB1B, BUB3, BUD13, BZW2, C1GALT1C1, C1QBP, C2CD5, C3AR1, C5orf34, C7orf25, C8B, CAAP1, CAB39, CABP5, CACYBP, CAMK2D, CAMK2G, CANX, CAPN7, CAPRIN1, CARNMT1, CASP2, CASP6, CASZ1, CBFB, CBX5, CBX6, CBY1, CCDC117, CCDC138, CCDC50, CCDC62, CCDC66, CCDC88A, CCDC91, CCDC93, CCNA2, CCNB2, CCNB3, CCNC, CCNE1, CCNF, CCNG1, CCNH, CCNI, CCNJ, CCNY, CCNYL1, CCP110, CCSAP, CCT2, CCT4, CCT8, CD2AP, CD58, CD72, CD80, CD86, CD99L2, CDC20, CDC23, CDC25A, CDC25C, CDC27, CDC37L1, CDC40, CDC45, CDC50A, CDC5L, CDC6, CDC7, CDCA2, CDCA3, CDCA5, CDCA8, CDK19, CDK2, CDK4, CDK5RAP2, CDK5RAP3, CDK7, CDK8, CDKL3, CDKN2AIP, CDON, CDR2, CDT1, CDV3, CENPA, CENPE, CENPH, CENPI, CENPK, CENPM, CENPN, CENPQ, CENPT, CENPU, CEP128, CEP135, CEP152, CEP162, CEP164, CEP19, CEP20, CEP290, CEP41, CEP43, CEP44, CEP55, CEP57, CEP57L1, CEP70, CEP72, CEP78, CEP83, CEP85, CEP89, CEP97, CETN3, CFAP298-TCP10L, CFAP36, CFAP97, CFDP1, CFL2, CHAF1A, CHAF1B, CHCHD1, CHCHD2, CHCHD3, CHCHD4, CHD3, CHD9, CHDH, CHEK1, CHST10, CHST14, CHTF18, CHUK, CIAO2A, CIC, CILP2, CINP, CIP2A, CIT, CKAP2, CKAP2L, CLCN1, CLEC16A, CLINT1, CLIP1, CLIP4, CLMN, CLN5, CLPB, CLPTM1L, CLPX, CLSPN, CLSTN1, CMPK1, CMSS1, CNEP1R1, CNOT4, CNOT7, CNOT9, CNTROB, COCH, COG5, COPB1, COPB2, COPRS, COPS2, COPS3, COPS4, COQ10A, COQ3, COQ5, COQ6, COQ7, CORO1C, CORO2A, CORO6, COX11, COX15, COX18, COX5A, CPAP, CPNE2, CPNE3, CPOX, CPSF2, CREM, CRIP3, CROT, CRYL1, CRYZ, CS, CSNK1A1, CSNK2A2, CTDSPL, CTDSPL2, CTPS2, CTTN, CUL2, CUL5, CUX1, CUX2, CWC15, CWC22, CWF19L1, CXCL16, CYB5A, CYB5R4, CYBRD1, CYC1, CYP1A1, CYP20A1, CYP21A2, CYP27B1, CYP2R1, CYP51A1, CYRIA, DAP3, DBI, DBT, DCAF10, DCAF13, DCAKD, DCK, DCLK2, DCLRE1A, DCPH1, DCTN4, DCTN5, DCTN6, DCUN1D4, DCUN1D5, DDIAS, DDX10, DDX11, DDX19A, DDX21, DDX24, DDX27, DDX43, DDX47, DDX59, DEK, DENND11, DENND1B, DEPDC1, DEPDC1B, DEPDC5, DESI2, DEXI, DHCR24, DHCR7, DHODH, DHRS7B, DHTKD1, DHX40, DIABLO, DIAPH3, DICER1, DIMT1, DIS3, DIS3L, DLAT, DLD, DLGAP5, DLST, DMAC2, DMBX1, DMTF1, DMTN, DNA2, DNAJA3, DNAJB14, DNAJC10, DNAJC16, DNAJC21, DNAJC3, DNAJC8, DNAJC9, DNM1L, DNMT1, DNPH1, DOCK10, DOCK7, DOCK9, DOLPP1, DPH3, DPM1, DPY19L1, DRG2, DTL, DTWD1, DUS4L, DUSP1, DUSP12, DUSP14, DUSP16, DYM, DYNC1I1, DYNC2I2, DYNLRB2, DYRK4, DZIP3, E2F2, E2F4, E2F5, E2F6, E2F7, E2F8, EAF1, EAF2, EBF4, ECI2, ECPAS, ECT2, EDC3, EDEM1, EDRF1, EEPD1, EFCAB11, EFCAB7, EGLN1, EGR1, EGR2, EGR3, EHBP1, EHD1, EHD4, EHHADH, EI24, EIF1AX, EIF2A, EIF2B5, EIF2D, EIF2S1, EIF2S3, EIF3M, EIF4E, EIF5A2, ELL2, ELOC, ELOVL1, ELOVL4, ELOVL5, ELP1, EMC3, EME1, EMG1, EML5, ENOPH1, ENPP4, ENTPD2, ENTPD5, ENTR1, EPB41L1, EPB41L5, EPN2, EPOP, EPRS1, EPS15, ERCC6L, ERF, ERG28, ERGIC1, ERGIC2, ERH, ERI1, ERI2, ERMP1, ERO1A, ERP44, ESCO1, ESCO2, ESPL1, ETAA1, ETF1, ETFA, ETFDH, ETV4, ETV5, EVI2B, EXO1, EXOSC10, EXOSC3, EXOSC6, EXOSC8, EXPH5, EXT1, EXTL2, EZH2, F2R, FAAP24, FADS1, FADS2, FAF1, FAM107B, FAM114A2, FAM117B, FAM131A, FAM131B, FAM131C, FAM135A, FAM151B, FAM161A, FAM161B, FAM171A2, FAM204A, FAM219A, FAM222A, FAM234B, FAM241A, FAM3C, FAM76A, FAM81A, FANCA, FANCB, FANCD2, FANCI, FANCM, FAR1, FARSB, FASLG, FASTKD1, FASTKD3, FBXL3, FBXO21, FBXO34, FBXO4, FBXO45, FBXO5, FBXO8, FBXO9, FBXW2, FCRL4, FCRL5, FDFT1, FDPS, FECH, FEN1, FGFR1OP2, FH, FHIP1A, FIP1L1, FKBP3, FKBP4, FLCN, FLVCR1, FMO4, FNIP2, FOCAD, FOS, FOSB, FOSL2, FOXM1, FOXRED1, FRMD6, FTH1, FUNDC1, FXYD2, FXYD6, FYTTD1, G2E3, GABBR2, GABPA, GALC, GALNT1, GALNT2, GAN, GAREM1, GAS2L3, GAS7, GATAD1, GCC2, GCDH, GCSH, GDAP2, GDF11, GDPD5, GEMIN5, GFM1, GFOD2, GFPT1, GGCT, GGH, GHITM, GID4, GINS1, GINS2, GINS3, GINS4, GIPC1, GJA1, GK5, GKAP1, GLCE, GLE1, GLIPR1, GLOD4, GLRX5, GMFB, GMPS, GNAZ, GNB5, GNG10, GNG2, GNG4, GNPDA2, GNPTAB, GOLGA4, GOLGB1, GOLIM4, GOLM2, GOLPH3, GOPC, GORASP2, GOT2, GPALPP1, GPAM, GPBP1, GPD1L, GPHN, GPLD1, GPN3, GPR153, GPR18, GPR180, GPR19, GPR68, GPS1, GPSM2, GRAMD2B, GRHL1, GRK5, GRSF1, GSK3A, GSKIP, GSPT1, GSPT2, GSTCD, GTF2A1, GTF2E1, GTF2E2, GTF2H1, GTF2H3, GTSE1, GUCA1B, GUCY1B1, GXYLT1, GYPC, H2AZ1, HACD1, HACD3, HACE1, HADH, HADHA, HASPIN, HAT1, HAUS1, HAUS5, HAUS6, HAUS7, HBS1L, HCCS, HCFC2, HDAC3, HDAC9, HDDC2, HDGF, HDGFL2, HDGFL3, HDHD2, HECTD2, HELLS, HERC4, HEXIM2, HIBADH, HIBCH, HIPK2, HIVEP1, HJURP, HK2, HLTF, HMGB2, HMGCR, HMGCS1, HMGN1, HMMR, HNRNPL, HOMER1, HOMER2, HOXB7, HPF1, HPRT1, HSD17B12, HSD17B7, HSDL1, HSDL2, HSF2, HSP90AA1, HSP90AB1, HSPA13, HSPA14, HSPA4, HSPA4L, HSPA9, HSPH1, HYAL2, IARS1, IARS2, IBTK, IDH1, IDNK, IER5, IFI44, IFIT5, IFNGR1, IFT46, IFT56, IFT57, IFT74, IFT81, IGSF3, IL21R, IL4I1, ILRUN, IMPA1, INCENP, ING2, INSIG1, INTS12, INTS6, INTS9, INVS, IPO11, IPO13, IPO5, IPO8, IQCB1, IQCK, IQGAP3, IREB2, ISOC1, IST1, ITFG1, ITGA6, ITGB1, ITGB3, ITGB3BP, ITPK1, ITPKA, IVNS1ABP, IWS1, JADE3, JAK2, JDP2, JMJD6, KAT2B, KATNB1, KATNBL1, KBTBD6, KCNAB3, KCTD2, KCTD3, KCTD5, KCTD6, KCTD9, KDELR2, KIAA0232, KIAA0586, KIAA0825, KIAA1143, KIAA1958, KIDINS220, KIF11, KIF14, KIF15, KIF18A, KIF18B, KIF20A, KIF20B, KIF22, KIF23, KIF24, KIF27, KIF2A, KIF2C, KIF3A, KIF4A, KIFBP, KIFC1, KLF5, KLHDC10, KLHDC4, KLHL2, KLHL23, KLHL25, KLHL5, KLHL8, KLHL9, KMO, KNSTRN, KNTC1, KPNA3, KPNA4, KPNA5, KPNA6, KRAS, KRIT1, KTN1, KYAT3, L3HYPDH, L3MBTL3, LACTB2, LAMA1, LAMTOR3, LARP4, LARS1, LBR, LCA5, LCMT1, LCP1, LCTL, LDAH, LDHB, LDLR, LDLRAP1, LEMD3, LEPROTL1, LETM1, LGALS8, LGALSL, LGR4, LIAS, LIG1, LIMK1, LIMK2, LIN52, LIN54, LIN9, LIPG, LMAN1, LMBR1, LMBRD2, LMNB1, LMNB2, LNPK, LONP2, LONRF1, LPAR3, LPCAT3, LPIN2, LPIN3, LRAT, LRIG1, LRP8, LRPAP1, LRPPRC, LRR1, LRRC20, LRRC24, LRRC28, LRRC45, LRRC47, LRRC49, LRRC58, LRRCC1, LRRFIP2, LSG1, LSM1, LSM12, LSS, LTA4H, LY96, LYPLAL1, LYRM2, LYSMD3, LYSMD4, LZIC, LZTS3, MACROH2A1, MAD2L2, MAGEF1, MAIP1, MAK16, MAML3, MANEA, MAP10, MAP2K1, MAP2K4, MAP3K15, MAP3K2, MAP3K20, MAP3K4, MAP3K7, MAP4K5, MAPK1, MAPK1IP1L, MAPK6, MAPK8, MAPKAP1, MAPRE2, MARCHF5, MARCKS, MASTL, MBIP, MBTPS2, MC5R, MCAM, MCAT, MCCC2, MCFD2, MCM10, MCM2, MCM3, MCM4, MCM5, MCM6, MCM7, MCM8, MCMBP, MCOLN2, MCOLN3, MCPH1, MCUB, MDH1, MECP2, MED21, MED27, MED28, MEF2B, MEI1, MEIS2, MELK, MEMO1, METAP2, METTL14, METTL15, METTL5, METTL9, MEX3B, MEX3C, MEX3D, MFAP3, MFF, MFN1, MFSD11, MFSD2B, MGARP, MIA3, MICAL2, MICU1, MICU2, MID1IP1, MIEF1, MIER1, MIMS1, MIS18BP1, MIX23, MKLN1, MLEC, MLF2, MLH3, MMAB, MMACHC, MMD, MNAT1, MND1, MOB1A, MOCS2, MON2, MORF4L2, MOSMO, MOSPD2, MPC2, MPHOSPH6, MPHOSPH9, MPP7, MPZL1, MRM1, MRPL13, MRPL19, MRPL20, MRPL3, MRPL32, MRPL4, MRPL40, MRPL47, MRPL51, MRPS15, MRPS30, MRPS31, MRPS34, MRPS35, MRRF, MRS2, MS4A1, MSH6, MSL1, MSMO1, MTAP, MTARC2, MTBP, MTCH2, MTCL1, MTDH, MTERF2, MTERF3, MTF2, MTFP1, MTFR1, MTFR2, MTHFD1, MTHFD1L, MTHFD2, MTHFD2L, MTMR1, MTMR12, MTO1, MTOR, MTRF1L, MTRR, MTSS2, MTUS2, MTX2, MVK, MYB, MYBL1, MYCBP, MYEF2, MYO18B, MYO19, MYO1E, MYOZ1, MZT1, N4BP1, NAA20, NAA30, NAA50, NAB1, NADK2, NAMPT, NAP1L1, NAPEPLD, NAPG, NARS1, NASP, NAT10, NBAS, NBEAL1, NBN, NCAM2, NCAPD3, NCAPG, NCAPG2, NCAPH, NCBP1, NCEH1, NCOA4, NDC80, NDFIP2, NDRG3, NDUFA10, NDUFAF5, NDUFB6, NDUFS1, NEB, NECAB3, NEDD1, NEDD4, NEDD4L, NEK1, NEK2, NEK7, NEK9, NEMF, NET1, NEXN, NF1, NFATC2IP, NFIL3, NFKB1, NFKBIB, NFKBIZ, NFS1, NFYA, NFYB, NGLY1, NHLRC2, NIBAN1, NID2, NIFK, NIP7, NIPA1, NIPAL2, NIPSNAP1, NIPSNAP2, NIT1, NKAIN1, NLGN2, NMD3, NMRAL1, NNT, NOAZFP, NOCT, NOL10, NOM1, NONO, NPEPPS, NPM1, NR2C1, NR2F1, NR2F6, NSD2, NSDHL, NSL1, NSMAF, NSUN6, NT5C3B, NT5DC1, NT5DC2, NT5M, NUCLEOLIN, NUDCD1, NUDT15, NUDT4, NUDT5, NUDT6, NUF2, NUGGC, NUMB, NUP133, NUP155, NUP160, NUP205, NUP35, NUP37, NUP43, NUP50, NUP54, NUS1, NXN, NXT2, OAZ2, OBI1, ODF2L, OGFRL1, OLA1, ONECUT1, OPA1, ORAI1, ORC1, ORC2, ORC4, ORC5, ORC6, ORMDL1, OSBPL6, OSBPL9, OSTM1, OTUD3, OXCT1, P2RY1, PA2G4, PAAF1, PABIR2, PACS2, PAK1, PALS1, PANK3, PANX1, PAPSS1, PAQR3, PARG, PARK7, PARN, PARP2, PARPBP, PARS2, PASK, PAXBP1, PAXIP1, PBK, PBX3, PC, PCCA, PCGF6, PCLO, PCM1, PCNA, PCNP, PCNX2, PCNX4, PCP4L1, PCYOX1, PDAP1, PDCD10, PDCD2, PDCD4, PDHA1, PDHX, PDIK1L, PDK3, PDLIM5, PDP2, PDS5A, PDXDC1, PDXP, PEBP1, PECR, PEDS1, PELI1, PER2, PEX11A, PEX19, PGAM5, PGAP1, PGAP4, PGD, PGM1, PGM3, PGRMC2, PHACTR2, PHAX, PHB1, PHB2, PHEX, PHF13, PHF20, PHF21A, PHF5A, PHKA2, PI4K2B, PIAS1, PIAS3, PIBF1, PICALM, PID1, PIF1, PIGB, PIGH, PIK3AP1, PIK3R3, PIMREG, PINK1, PINX1, PIP4K2A, PITPNB, PKD1L3, PKD2, PKMYT1, PKNOX1, PKP2, PKP4, PLA2G12A, PLAC8, PLCB1, PLEKHA1, PLEKHB2, PLEKHH1, PLEKHH2, PLK3, PLK4, PLOD1, PLOD2, PLSCR1, PLSCR4, PM20D1, PMCH, PMPCB, PNPLA8, PNPT1, POC5, PODXL, POGK, POGLUT3, POLA1, POLA2, POLD1, POLD3, POLDIP2, POLE, POLE2, POLH, POLQ, POLR1E, POLR2C, POLR2F, POLR2G, POLR3G, POMT2, POT1, PP2D1, PPA1, PPARG, PPAT, PPFIBP1, PPIE, PPL, PPM1K, PPM1L, PPP1CB, PPP1R15B, PPP1R7, PPP1R8, PPP2R3C, PPP2R5A, PPP2R5D, PPP3CB, PPP4R1, PPP4R2, PPP4R3B, PPP6C, PPWD1, PRADC1, PRAG1, PRC1, PRCP, PRDM5, PRDX3, PRDX6, PRELID3A, PRELID3B, PREPL, PRIM2, PRIMPOL, PRKAA2, PRKACB, PRKAR2B, PRKCI, PRMT1, PRMT3, PRPF4, PRPF40A, PRPS2, PRPSAP1, PRR11, PRRT3, PRXL2A, PSIP1, PSMA3, PSMA4, PSMA6, PSMB2, PSMC3IP, PSMD1, PSMD10, PSMD14, PSMD3, PSME3, PSRC1, PTAR1, PTCD2, PTK2, PTP4A1, PTPDC1, PTPN12, PTPN13, PTPN2, PTPN21, PTPRM, PUM3, PUS7, PUS7L, PVR, PWP1, PXK, PXMP2, PXYLP1, PYGL, PYGO1, QSER1, R3HDM1, RAB10, RAB11FIP2, RAB15, RAB1A, RAB22A, RAB23, RAB31, RAB35, RAB3IP, RAB4A, RAB5A, RAB5B, RAB7A, RAB8B, RABL6, RACGAP1, RAD1, RAD18, RAD21, RAD23B, RAD51, RAD51AP1, RAD54B, RAD54L, RAD9A, RALA, RALB, RALGPS2, RANBP1, RAP1B, RAP1GDS1, RAP2C, RAPGEF5, RARS1, RASA1, RASGEF1B, RASGRP1, RASL10B, RASL11B, RASSF3, RASSF4, RASSF8, RBAK, RBBP7, RBBP8, RBBP9, RBFOX2, RBL1, RBM17, RBM18, RBM22, RBM34, RBMS1, RCAN1, RCAN3, RCC1, REL, RELL1, REXO4, REXO5, RFC1, RFC3, RFC4, RFC5, RFTN1, RFXAP, RGL1, RGS22, RGS9, RHBDL3, RHNO1, RHOBTB2, RHOT1, RHOU, RIDA, RIF1, RILPL1, RIMKLA, RIOK1, RIOX1, RLF, RMI2, RNASEH2B, RNF122, RNF138, RNF141, RNF144B, RNF2, RNF214, RNF8, RNGTT, ROBO2, RPA1, RPA2, RPAP1, RPGRIP1L, RPH3AL, RPN1, RPN2, RPP14, RPP25, RPRD1B, RPS6KA3, RPS6KC1, RRAGC, RRAS2, RRM1, RRM2, RRP36, RSL24D1, RSPH3, RSPRY1, RTCA, RTCB, RTKN2, RTN3, RUNDC3B, RUVBL2, RWDD4, RYK, SAC3D1, SACK1D, SAE1, SAMHD1, SANBR, SAP130, SAP30L, SAR1A, SAR1B, SARM1, SARNP, SASS6, SAV1, SAXO6, SBDS, SBF2, SBK1, SC5D, SCAF11, SCARB1, SCD, SCD5, SCLT1, SCLY, SCO1, SCRN3, SCYL2, SDHA, SDHAF2, SDHB, SEC13, SEC14L1, SEC22A, SEC23A, SEC23B, SEC24A, SEC24D, SECISBP2, SEL1L, SELENOI, SEMA4G, SENP2, SENP7, SEPHS1, SEPSECS, SERBP1, SERPINB2, SERPINB5, SERPINE3, SF3B6, SFMBT1, SFMBT2, SFR1, SFXN1, SFXN4, SFXN5, SGK1, SGMS1, SGO1, SGO2, SGPP1, SGTA, SH2D5, SH3BGRL2, SH3BP5, SH3RF1, SHB, SHCBP1, SHQ1, SIMC1, SIRT5, SKA2, SKA3, SKAP2, SKIC8, SKP2, SLAIN1, SLAIN2, SLBP, SLC10A7, SLC11A2, SLC16A1, SLC16A5, SLC17A5, SLC19A1, SLC19A2, SLC20A1, SLC20A2, SLC22A15, SLC24A5, SLC25A14, SLC25A15, SLC25A16, SLC25A17, SLC25A30, SLC25A32, SLC25A33, SLC25A37, SLC25A38, SLC25A39, SLC25A46, SLC25A5, SLC26A2, SLC2A13, SLC30A4, SLC30A5, SLC30A6, SLC30A9, SLC31A1, SLC31A2, SLC33A1, SLC35A3, SLC35A4, SLC35A5, SLC35C1, SLC35D1, SLC35E1, SLC35E2B, SLC35F2, SLC36A1, SLC37A4, SLC38A1, SLC38A5, SLC38A9, SLC39A14, SLC39A4, SLC39A6, SLC40A1, SLC43A3, SLC45A2, SLC46A1, SLC4A7, SLC6A12, SLC71A1, SLC71A2, SLF1, SLF2, SLK, SMAD2, SMARCA5, SMARCAD1, SMARCD2, SMC1B, SMC2, SMC3, SMC4, SMC6, SMG5, SMG8, SMOC1, SMS, SMYD5, SNAP23, SNAP47, SNAPC1, SNCG, SNRNP40, SNRPC, SNRPD1, SNTB1, SNTB2, SNUPN, SNX11, SNX13, SNX14, SNX25, SNX30, SNX31, SNX4, SNX9, SOAT1, SOBP, SOCS6, SOD2, SORD, SORL1, SP4, SPAG5, SPAG9, SPART, SPATA2, SPATA24, SPATA7, SPC25, SPECC1, SPESP1, SPIC, SPICE1, SPIN1, SPIRE1, SPNS3, SPOUT1, SPR, SPRED2, SPRING1, SPRY2, SPRYD7, SPTY2D1, SQLE, SRBD1, SRD5A3, SREBF1, SREBF2, SRFBP1, SRP54, SRP68, SRP72, SRPK2, SRPRA, SSBP2, SSRP1, SSTR2, ST3GAL3, ST7, ST8SIA4, STAM, STAM2, STAMBP, STAP1, STARD4, STARD6, STARD7, STAU1, STAU2, STEAP3, STIL, STK3, STK33, STK36, STK38L, STK39, STN1, STOML2, STRA6, STRADB, STRAP, STT3B, STX17, STX18, STX7, STXBP5, SUCLA2, SUCLG1, SUCLG2, SUMO1, SUPT20H, SURF4, SUV39H1, SUV39H2, SUZ12, SWAP70, SYAP1, SYCP2, SYNE2, SYNGR4, SYNJ2BP, SYS1, SYTL2, TACC3, TAF4B, TAF5, TAF6, TAOK2, TARS1, TASOR, TASP1, TATDN1, TATDN3, TBC1D12, TBC1D15, TBC1D19, TBC1D20, TBC1D23, TBC1D31, TBC1D32, TBCCD1, TBCK, TBP, TBX18, TBX19, TCEANC2, TCP11, TDG, TDP1, TECR, TENM3, TENT2, TENT4B, TERF1, TERF2, TES, TEX10, TEX2, TEX30, TEX9, TFAM, TFB1M, TFB2M, TFCP2, TFDP1, TFG, TFRC, TGDS, TGM3, THAP1, THAP11, THAP6, THEM4, THOC3, THRA, THUMPD1, THYN1, TIA1, TIAL1, TIAM2, TICRR, TIFA, TIMELESS, TIMM17A, TIMM44, TIMMDC1, TIPIN, TK1, TLR2, TLR3, TLR4, TM2D1, TM7SF3, TM9SF2, TM9SF3, TMA16, TMCO1, TMED2, TMED5, TMEM11, TMEM127, TMEM128, TMEM132B, TMEM135, TMEM161B, TMEM165, TMEM167A, TMEM167B, TMEM168, TMEM183A, TMEM184C, TMEM192, TMEM201, TMEM209, TMEM25, TMEM263, TMEM33, TMEM38B, TMEM41A, TMEM43, TMEM65, TMEM67, TMEM68, TMEM69, TMEM70, TMEM97, TMEM9B, TMF1, TMPO, TMT1A, TMTC4, TMX1, TMX4, TNFAIP3, TNFAIP8, TNFRSF13B, TNPO1, TNPO2, TNS3, TOMM70, TONSL, TOP2A, TOPBP1, TOR1AIP2, TOR1B, TOX, TP53BP1, TP53I11, TP53RK, TP63, TPGS2, TPM4, TPPP, TPST1, TPX2, TRAF3, TRAIP, TRAK2, TRAP1, TRAPPC13, TRAPPC2, TRAPPC9, TRIB2, TRIM14, TRIM24, TRIM59, TRIP13, TRMT10C, TRMT11, TRMT5, TRMT6, TRMT61B, TRNAU1AP, TRUB1, TSEN15, TSKU, TSLIG1, TSLIG3B, TSNAXIP1, TSPAN9, TSPOAP1, TSPYL1, TTC19, TTC21B, TTC3, TTC39C, TTC4, TTC7B, TTC8, TTF2, TTLL12, TUBA1B, TUBA4A, TUBB2A, TUBB2B, TUBE1, TUBGCP4, TUBGCP5, TUSC3, TVP23B, TWSG1, TXNDC9, TXNL1, TXNL4A, TYMS, UAP1, UBA2, UBA3, UBA6, UBAC1, UBAC2, UBASH3B, UBE2A, UBE2C, UBE2D1, UBE2F, UBE2G1, UBE2M, UBE2Q2, UBE2R2, UBE2Z, UBIAD1, UBL3, UBQLN1, UBR7, UBXN7, UCHL5, UCK1, UFD1, UFL1, UGCG, UGDH, UHRF1, ULK4, UNC119B, UNC45A, UNG, UPRT, UQCC1, UQCRB, UQCRC2, URI1, USO1, USP1, USP10, USP12, USP13, USP14, USP2, USP25, USP32, USP33, USP39, USP42, USP44, UTP18, UTRN, UXS1, VAMP4, VAMP7, VAPA, VAPB, VCAN, VCF1, VCPKMT, VDAC1, VDAC2, VEZT, VHL, VIRMA, VKORC1L1, VMA21, VMP1, VPS41, VPS45, VPS54, VRK1, VTA1, WAPL, WBP11, WBP4, WDCP, WDHD1, WDR11, WDR35, WDR36, WDR37, WDR75, WDR76, WWP1, XIRP2, XPC, XPNPEP1, XPO7, XPOT, XRCC6, YAE1, YAP1, YEATS4, YES1, YIF1A, YIPF4, YME1L1, YWHAG, YY1, ZBTB12, ZBTB33, ZBTB34, ZBTB6, ZBTB8A, ZC3H12C, ZC3H14, ZC3H15, ZCCHC10, ZCCHC14, ZCCHC2, ZCCHC9, ZCRB1, ZDHHC13, ZEB1, ZFAND4, ZFP1, ZFP28, ZFP36L1, ZFP82, ZFP90, ZFYVE16, ZFYVE9, ZGRF1, ZHX3, ZIC2, ZMPSTE24, ZMYND19, ZNF12, ZNF146, ZNF25, ZNF260, ZNF277, ZNF280B, ZNF300, ZNF318, ZNF322, ZNF362, ZNF365, ZNF396, ZNF410, ZNF514, ZNF569, ZNF621, ZNF644, ZNF704, ZNF74, ZNF770, ZNF792, ZNF875, ZNRF3, ZSCAN29, ZSWIM7, ZW10, ZWILCH, ZYG11B
Column: Table_4.xlsx-2_-_lightgreen-Gene_Symbol

Genes (744): AAR2, AATF, ABCF1, ABCF3, ABITRAM, ABT1, ABTB2, ACAD9, ACADS, ACAP3, ACOT7, ACP1, ACSF3, ACSL5, ACTR5, ADISSP, ADM5, AEN, AHSA1, AK1, AKAP1, ALAD, ALDH9A1, ALG3, ALKBH4, ALYREF, ANAPC15, ANKRD13B, ANO10, ANP32A, AP1B1, AP3S2, APBB1IP, APEX1, ARF4, ARHGAP1, ARHGAP17, ARMC5, ARMC6, ARPC2, ASB8, ATAD3A, ATG4B, ATP2C1, ATP5F1B, ATP5MC1, ATP6V1B2, AURKAIP1, B4GAT1, BAG1, BAHD1, BAK1, BCCIP, BDH1, BNIP1, BORCS5, BRD9, BRF2, BUD23, CABIN1, CABYR, CACTIN, CAD, CALR, CARM1, CCAR2, CCDC6, CCDC9, CCDC97, CCND2, CCNK, CCR2, CCT3, CCT5, CD320, CD68, CDC37, CDIN1, CDIPT, CDK2AP1, CDK5RAP1, CENPB, CENPW, CFAP73, CHERP, CHMP6, CHTF8, CIAO1, CIAPIN1, CILP, CIZ1, CLCC1, CLNS1A, CLP1, CLUH, CNNM4, CNP, COA7, COPG1, COPS6, COPS7A, COPS7B, COQ10B, COX10, COX19, CPPED1, CPSF4, CPSF6, CPSF7, CRCP, CRPPA, CRTC1, CSNK1D, CSNK1G1, CSTF1, CSTF2, CSTF2T, CTBP1, CTDNEP1, CTDP1, CTH, CTNNBL1, CTPS1, CYB561A3, CYB5R3, CYB5R5, DAGLB, DAZAP1, DCAF7, DCLRE1B, DCTPP1, DDB1, DDX23, DDX31, DDX39A, DDX39B, DDX42, DDX49, DDX51, DENND1A, DET1, DGCR8, DGKI, DHX30, DHX33, DHX35, DHX38, DHX9, DIPK1A, DIS3L2, DKC1, DMAP1, DNAAF10, DNAAF5, DNAJB11, DNAJB2, DNAJC11, DNAJC27, DOLK, DPF2, DPH2, DPP3, DPP9, DRG1, DTYMK, DUS1L, DUS3L, DYNC2I1, EARS2, EBNA1BP2, ECD, ECSIT, EDC4, EFCAB14, EFCAB8, EFHD2, EFTUD2, EHMT2, EIF1AD, EIF2B1, EIF2B2, EIF2B3, EIF3B, EIF4A1, EIF4A3, EIF4G1, EIF4H, ELAC1, ELAC2, ELL3, ELOA, ELOF1, ELP6, EMC1, EMC10, EMC4, EMC8, ENDOV, EPB41L4A, EPS15L1, ERAL1, ERCC3, ERP29, ETFBKMT, EWSR1, FAM13A, FAM222B, FARSA, FBH1, FBL, FDXR, FEM1A, FIZ1, FTSJ1, FTSJ3, FUS, FXN, FZD8, G3BP1, GADD45GIP1, GARNL3, GAS1, GCN1, GDI2, GDPGP1, GEMIN4, GET3, GID8, GMDS, GNL2, GOT1, GPAT4, GPATCH4, GPN2, GPRIN1, GRPEL1, GRWD1, GTF2F1, GTF3A, GTPBP4, HACD2, HARS1, HCLS1, HDAC1, HDLBP, HEATR3, HIRA, HMGA1, HNRNPAB, HNRNPF, HNRNPM, HNRNPU, HRH2, HROB, HS6ST1, HSD17B10, HSF2BP, HSPA5, HSPA8, HSPBP1, HYOU1, IDH3A, IFRD2, IFT27, IFT54, IGHMBP2, ILF2, ILF3, IMP4, INO80C, INO80E, INTS1, INTS14, INTS4, INTS5, IPO4, ISG20L2, ISY1, ITGAE, ITPA, JMJD7, KAT14, KAT2A, KCNAB2, KCNJ14, KDM1A, KLHL31, KNOP1, KRI1, L3MBTL1, L3MBTL2, LAP3, LARS2, LAS1L, LIG3, LIPA, LRRC59, LSM14B, LSM7, LTA, LTO1, LYAR, MAD1L1, MANF, MANSC1, MAP1S, MARK3, MARS2, MAT2A, MAZ, MBD3, MBP, MCEE, MCM3AP, ME2, MED29, MEN1, MEPCE, METTL1, MICALL1, MLYCD, MON1A, MPDU1, MRM3, MRPL15, MRPL18, MRPL35, MRPL37, MRPL46, MRPL53, MRPL54, MRPL58, MRPS11, MRPS12, MRPS18B, MRPS21, MRPS23, MRPS27, MRPS28, MRPS6, MRPS7, MRTO4, MSRA, MSTO1, MTA2, MTX1, MYBBP1A, MYBL2, NAA10, NAA40, NAA60, NACC1, NADK, NAP1L4, NAP1L5, NCDN, NCF4, NCLN, NCOA5, NDUFA13, NDUFA8, NDUFA9, NDUFAF1, NDUFAF2, NDUFAF6, NDUFAF7, NDUFAF8, NDUFS3, NHP2, NIT2, NKRF, NME1, NOC2L, NOC4L, NOL6, NOLC1, NOP14, NOP16, NOP2, NOP56, NPEPL1, NPLOC4, NR2C2AP, NRDC, NSFL1C, NSUN2, NUDC, NUDT1, NUDT9, NUFIP1, NUP153, NUP85, NUP88, NUP93, NVL, NXF1, OAF, OGDHL, OGFOD1, OGFOD2, OIP5, OS9, OSGEP, PABPC4, PABPN1, PAF1, PAK1IP1, PARL, PARP1, PARP14, PCSK7, PCYT1A, PDCD11, PDCD5, PDE12, PDIA3, PDIA6, PDK2, PELP1, PES1, PET117, PFAS, PI4KB, PITHD1, PITPNA, PLAA, PMM2, PMPCA, PNO1, POLE3, POLR1A, POLR1B, POLR1C, POLR1G, POLR2A, POLR2D, POLR3A, POLR3B, POLR3D, POLR3E, POLR3H, POLR3K, POP1, POP4, POP5, PPAN, PPCDC, PPFIBP2, PPIH, PPIL1, PPIL2, PPM1G, PPP1R13L, PPP1R14B, PPP1R21, PPP4C, PPP5C, PPP6R1, PPRC1, PRCC, PRKACA, PRKCZ, PRKRIP1, PRMT5, PRMT7, PRPF19, PRPF3, PRPF31, PRPF38A, PRPS1, PRR12, PRR22, PRRC1, PRUNE1, PSMA5, PSMB1, PSMB3, PSMB6, PSMC1, PSMC2, PSMC4, PSMC5, PSMD13, PSMD2, PSMD7, PSMD8, PSMF1, PSMG1, PSMG3, PTBP1, PTCH2, PTDSS1, PTMA, PTPA, PTPRA, PTRH1, PTRH2, PUF60, PUS1, PXMP4, QTRT1, QTRT2, RAB11FIP3, RAB1B, RAB29, RAB5C, RAB5IF, RAB8A, RAC1, RAN, RANGAP1, RBM10, RBM12, RBM14, RBM19, RBM23, RBM28, RBM3, RBM8A, RCC2, RCN1, RDH10, RDH13, REP15, REXO2, RITA1, RMDN3, RMND5B, RNASEH1, RNF10, RNF25, RNPS1, RPAIN, RPP38, RPP40, RPS19BP1, RPUSD1, RPUSD4, RRP12, RRP1B, RRP8, RRP9, RRS1, RSL1D1, RSPH6A, RTN4, RUVBL1, SAMM50, SAP18, SART3, SCAF1, SCAMP2, SCAMP5, SCAP, SCFD2, SCO2, SDHC, SEC24C, SERHL2, SETD1A, SF3A1, SF3A2, SF3B2, SF3B4, SFPQ, SFXN2, SH3GL1, SHLD1, SHMT1, SIRT1, SIVA1, SKIC2, SLC10A3, SLC24A4, SLC25A12, SLC25A13, SLC25A3, SLC25A41, SLC25A42, SLC27A4, SLC35B1, SLC37A2, SLC38A12, SLC39A3, SLC5A6, SLC7A6OS, SLC9A1, SLIRP, SLX9, SMARCA4, SMARCAL1, SMARCC2, SMARCD1, SMIM12, SMPD4, SNAPC2, SNAPC3, SNAPC5, SND1, SNIP1, SNRNP200, SNRNP25, SNRNP70, SNX19, SPATS2, SPHK2, SPO11, SPPL2B, SRA1, SRF, SRM, SRRT, SRSF2, SRSF9, SSBP1, SSNA1, STAT1, STIP1, STK11, STMP1, STRIP1, SUPV3L1, SVIL, SYCE1L, SYVN1, SZRD1, TAB1, TACO1, TADA2B, TAF11, TAF5L, TAF6L, TBC1D10B, TBC1D2, TCF19, TCHP, TCOF1, TCP1, TCTN3, TEN1, TFIP11, THAP7, THEMIS2, THOC5, THOP1, THTPA, THUMPD3, TIMM10, TIMM50, TIMM8A, TJAP1, TLR9, TMEM138, TMEM229B, TMEM243, TMEM254, TOE1, TOMM6, TOP3A, TOP3B, TOR2A, TP53, TPD52L2, TPM1, TPM3, TREX2, TRIM27, TRIM4, TRMT44, TRMT61A, TRUB2, TSEN54, TSPAN4, TTC7A, TTI1, TTLL1, TTLL11, TUBB4B, TUFM, U2AF2, UBA1, UBAP2, UBAP2L, UBE2I, UBE2S, UBE2V1, UBE3C, UBFD1, UBQLN4, UMPS, UQCR10, UQCRC1, UQCRQ, URB1, URB2, URM1, USB1, USP36, USP5, UTP25, UTP4, UTP6, VAC14, VARS1, VARS2, VCP, VPS39, VWA7, WDR24, WDR4, WDR41, WDR43, WDR46, WDR5, WDR55, WDR6, WDR70, WDR73, WDR74, WDR77, WTAP, XYLT2, YEATS2, YRDC, YTHDF1, YTHDF2, YWHAH, ZBTB2, ZBTB45, ZC3H18, ZCCHC24, ZDHHC16, ZDHHC3, ZDHHC5, ZFP64, ZMAT2, ZNF18, ZNF207, ZNF385A, ZNF428, ZNF593, ZNF668, ZPR1, ZSWIM1
Column: Table_4.xlsx-4_-_darkolivegreen-Gene_Symbol

Paper: PMC12063356 (part 1 of 2)
